Paper: PMC3779070
Gene lists read by software from the paper's tables and supplementary files (Rummagene). Names were converted to human gene symbols, whatever the organism studied; row order is not kept.

Column: v1.xml-Table_3-Gene
Genes (7): CYP51A1 FMO1 FMO2 FMO3 MAT2A NNMT SLC39A1
